Paper: PMC6327858
Source: Rummagene, which extracts columns of genes from supplementary tables. Genes are given as human symbols even where the study used another organism, and not in the table's order.

Column: mmc2.xls-exon_skipping-List_of_alternative_splicing_modified_by_Digoxin_treatment_50nM_for_48h_in_DM1_hESC_MSC
Caption: with Delta ψ ≥ 20 and 258 with 10 ≤ Delta ψ ≤ 20 (**Tables S1**)  Table S1. List of Genes and Alternate Splicing Modified by Digoxin Treatment (50 nM) in DM1_MSC, Related to Figures 4Significant variants with an adjusted p value ≤ 0.05 and ΔΨ value ≥ 10%. The RNA sequencing data are available in the Gene Expression Omnibus database: GSE99944
Genes (240): AASS, ABCB6, ABHD11, ABI2, ACAD10, ACO1, ADGRG6, ADGRL2, AGAP3, AKAP11, AKAP17A, ANKHD1, ANKRD12, ANLN, AOX1, APAF1, APBB2, APLF, ARFIP1, ARHGEF1, ARHGEF11, ARL16, ARL4A, ARMCX5, ATF2, ATG5, ATG9A, ATP5F1C, ATP7A, AURKB, BAZ2B, BBOF1, BCL6, BCLAF1, BPTF, BRD8, CAMK2D, CAMK2G, CCDC18, CCDC43, CDC14B, CENPE, CERT1, CHD8, CLCC1, CLIP1, CLK2, COL16A1, COL25A1, CRYBG3, CSAD, CYLD, CYP20A1, CYP2R1, CYRIA, DAPK1, DBF4B, DCLRE1B, DCUN1D2, DIS3, DMD, DNM1L, DNMT3B, DPH3, DROSHA, DYSF, ECT2, ELMOD3, ENAH, ESPL1, EVI5, FAM120AOS, FAM13B, FN1, FNIP1, GANC, GGCT, GK5, GOLGA2, GOLGA4, GPRASP2, HDAC4, HECTD2, HERC3, HNMT, HSCB, HSD3B7, HSF2, HSPA14, IFT20, IFT88, IP6K2, IQCB1, IQCK, ITGA6, KIF23, KLHDC10, KLHL18, KLHL42, LARP1B, LRRC20, LRRC37B, LTBP1, MACROH2A1, MAGOH, MAP3K3, MAPK11, MAPKAPK5, MAST2, MBD5, MBNL1, MCAT, MEIS1, MFSD8, MIOS, MKS1, MLPH, MPDZ, MPHOSPH9, MPI, MPP4, MRPS18C, MXRA7, MYL6, MYO5A, NABP1, NAV3, NBN, NCOA2, NECTIN3, NEDD4, NKTR, NLRC5, NME6, NPRL3, NRG1, NSUN6, NUCB2, NUMA1, NXPE3, OGT, OSBPL6, OSBPL9, PACRGL, PALM2AKAP2, PARD3, PCNX2, PDE4DIP, PHKA1, PI4KB, PIGN, PIK3C2B, PLEKHM2, PLS3, POMT1, POU6F1, PPFIA1, PPHLN1, PPIP5K2, PPP4R3B, PREPL, PROKR1, PSORS1C1, R3HDM1, RAP1GAP2, RAPGEF6, RASGRF1, RBBP6, RBL1, RBM14, RBM19, RBM4, RCOR2, RIPK2, RPS6KA6, RUNX2, SAXO6, SBF2, SECISBP2L, SERAC1, SESN3, SFSWAP, SHARPIN, SIK3, SLC37A4, SLMAP, SMARCD1, SNAPC5, SP140, SP140L, SPAST, SPATS2L, STAG2, STOML1, STRN3, SUGP2, SUPT20H, SVIL, SYNE1, SYNRG, SYTL3, TANGO2, TBX3, TCEA2, TEAD1, TERF1, TJP1, TLR4, TMEM161B, TMEM25, TMEM44, TMEM69, TMUB2, TNIP2, TOGARAM1, TP53INP1, TPCN1, TPM1, TRA2A, TRERF1, TSC22D2, TTC13, TUBG2, UBAP2L, UBTF, UGGT2, ULBP1, WASF3, WASHC2A, WDR53, ZC3H11A, ZFAND5, ZMAT4, ZNF410, ZNF419, ZNF436, ZNF568, ZNF608, ZNF74, ZNF827
